Gene lists read by software from the paper's tables and supplementary files (Rummagene). Names were converted to human gene symbols, whatever the organism studied; row order is not kept.

Genes (70): ACTL7A ADAD2 ADGRG2 AR ARMC2 AURKC C14orf39 CFAP251 CFAP43 CFAP44 CFAP58 CFAP61 CFAP65 CFAP69 CFAP70 CFAP91 CFTR DDX3Y DMC1 DMRT1 DNAH1 DNAH10 DNAH17 DNAH2 DNAH6 DNAH8 DNHD1 DPY19L2 DRC1 FANCM FKBP6 FSIP2 GCNA HFM1 KASH5 KCTD19 M1AP MCM8 MCM9 MCMDC2 MEI1 MEIOB MLH3 MSH4 MSH5 NR5A1 PLCZ1 PMFBP1 PNLDC1 QRICH2 RAD21L1 SHOC1 SPAG6 SPEF2 SPO11 SSX1 STAG3 STRA8 SUN5 SYCE1 TDRD9 TERB1 TERB2 TEX11 TEX14 TEX15 TSGA10 TTC29 ZMYND15 ZSWIM7
Column: ANDR-13-1011.nxml-TABLE_1-Gene

Genes (298): ACR ACTL7A ACTL9 ACTRT1 ADAD1 ADAD2 ADCY10 ADGRG2 AK7 AK9 AKAP3 AKAP9 AMZ2 AR ARL2 ARMC12 ARMC2 ASZ1 ATG4D AURKC AXDND1 BCORL1 BRCA2 BRD2 BRDT BRWD1 C14orf39 C16orf46 CATSPER3 CATSPERE CATSPERT CC2D1B CCDC146 CCDC34 CCDC62 CCDC7 CCDC9 CCIN CCNB3 CCT6B CD1D CD63 CDC5L CDK5RAP2 CEP112 CEP131 CEP135 CEP250 CEP70 CEP78 CFAP206 CFAP251 CFAP43 CFAP44 CFAP47 CFAP52 CFAP54 CFAP57 CFAP58 CFAP61 CFAP65 CFAP69 CFAP70 CFAP74 CFAP91 CFTR CHD5 CHD7 CHPT1 CLCA4 CLDN2 CSTF2T CSTF3 CT47B1 CT55 CTCFL CWC27 DAZL DCAF12L1 DDX25 DDX3Y DMC1 DMRT1 DNAAF11 DNAAF19 DNAAF2 DNAAF3 DNAH1 DNAH10 DNAH12 DNAH17 DNAH2 DNAH5 DNAH6 DNAH7 DNAH8 DNAH9 DNAJB13 DNALI1 DND1 DNHD1 DNMT3B DPY19L2 DRC1 DZIP1 EIF4G1 ELMO1 ENO4 ESR2 ESX1 EXO1 FAM47C FANCA FANCM FBXO15 FBXO43 FKBP6 FOXP3 FOXR2 FSHB FSHR FSIP2 GATA4 GCNA GFPT2 GGN GREB1L GTF2H3 HAUS7 HELQ HENMT1 HFM1 HIPK4 HORMAD1 HUWE1 HYDIN IFT140 IFT74 IHO1 INSL3 IQCN IQUB KASH5 KATNAL2 KCNU1 KCTD19 KIAA1210 KIF4A KIF9 KISS1R KLHL10 LUZP4 M1AP MAGEA3 MAGEB18 MAGEB6 MAGEE2 MAJIN MBOAT1 MCM8 MCM9 MCMDC2 MDC1 MEI1 MEIOB MLH3 MMRN1 MNS1 MS4A14 MSH4 MSH5 NANOS1 NANOS2 NEIL2 NEURL4 NPAS2 NPHP4 NR5A1 NUP210L ODF2 ODF4 OIP5 OLAH PACRG PDHA2 PGK2 PICK1 PIWIL2 PKD1 PLCZ1 PLK4 PLOD3 PMFBP1 PNLDC1 POC1B POC5 POLN PRSS55 QRICH2 RAD21L1 RBBP7 RBM5 RBMX RBMXL2 REC114 REC8 RNF212 RNF212B RNF220 ROS1 RPL10L RSPH3 RXFP2 SCML2 SEPTIN12 SGO2 SHOC1 SLC26A8 SLC9C1 SMPD2 SOHLH1 SPACA1 SPAG17 SPAG6 SPANXN1 SPATA20 SPATA22 SPATA3 SPATA6 SPATC1L SPEF2 SPIDR SPINK2 SPO11 SSX1 SSX3 STAG3 STK33 STRA8 SUN1 SUN5 SYCE1 SYCE1L SYCP1 SYCP2 SYCP3 TACR3 TAF4B TAF7L TBC1D25 TBCCD1 TDP1 TDRD12 TDRD6 TDRD9 TDRKH TEKT3 TENT5D TERB1 TERB2 TEX11 TEX12 TEX14 TEX15 TFDP3 TGIF2LX TGIF2LY TKTL1 TPTE2 TRIM71 TSGA10 TSSK4 TTC1 TTC12 TTC21A TTC29 TTLL9 TUBA3C U2AF2 USP26 USP9Y VCX WDR12 WDR19 WEE2 WNK3 WWC2 XRCC2 ZFX ZMYM3 ZMYM5 ZMYND12 ZMYND15 ZNF543 ZNF782 ZNF85 ZPBP ZSWIM7
Column: ANDR-13-1011-s001.xlsx-Table_S1-Unnamed_2

Paper: PMC12183015
